Paper: PMC11111796 (part 2 of 2)
Gene lists read by software from the paper's tables and supplementary files (Rummagene). Names were converted to human gene symbols, whatever the organism studied; row order is not kept.

Column: 41598_2024_62599_MOESM3_ESM.xlsx-Data-Supplementary_Table_3_Diabetic_Nephropathy_Upregulated_ER_UPR_and_Autophagy_Genes
Genes (270): SSR4, SSR3, CKAP4, ERO1B, SEC61B, SEC62, WFS1, ERN2, HYOU1, DDX11, LMAN1, MIA3, UBE2D1, FKBP5, MCFD2, SEC23B, ERO1A, PDIA6, MAN2C1, KLHDC3, CCT7, NR3C2, EIF2S1, TRAF2, COPE, ATP6V0D1, LMAN1L, DNAJB2, UBE2J1, BCAP31, AMFR, SEC63, NUCB1, EIF2AK1, HSPA1A, NFE2L2, RRBP1, SAR1B, PFDN5, TAP2, SEC31B, MAPK9, GMPPB, UBA52, SIL1, WIPI1, HSPA8, CXXC1, EXTL2, TMED7, TUSC3, PREB, ERN1, CEBPB, SEC61G, TMED2, PPP2R5B, UBE2G2, DNAJA2, GFPT2, DERL1, SEL1L, HSPA4L, PDIA5, GOSR2, B2M, TRAM1, SSR1, SSR2, UBQLN2, HSPA6, PDIA4, HTRA2, BAK1, ARCN1, DNAJB12, HLA-F, USP14, PDIA3, MAP2K7, INSIG2, HSPA4, ZBTB17, TATDN2, RAD23B, BAG1, RPN1, GOLGB1, ATF6B, UBC, UBE4B, RNF5, SERP1, UBE2D4, UBB, BCL2, COPA, PGM3, UBXN4, RPN2, YIF1A, ACADVL, DDIT3, SCAP, NANS, GET3, HSP90AB1, SREBF2, SKP1, GANAB, LMAN2, CTDSP2, TLN1, TXNDC5, HSPA1B, HERPUD1, NR3C1, DNAJB1, GMPPA, PLAA, BAX, STUB1, HSPA5, EDEM2, ADD1, DCTN1, MAGT1, ARFGAP1, TPP1, HLA-C, HLA-B, SEC61A1, SCFD1, PTGES3, RAB1A, HSPA2, DNAJA1, MAN2B1, MAP3K5, HSPBP1, DPAGT1, COPB2, MAPK10, RBX1, CREB3, OS9, STIP1, SEC24B, SEC13, CANX, KDELR3, FAM20B, CREB3L2, DAD1, ATXN3L, ATG12, HSP90B1, MBTPS1, UBQLN3, MAPK8, TMED9, HLA-A, ERP29, UBE2G1, FKBP4, SEC61A2, CAPN2, DNAJC1, DNAJC3, MAN1A1, EIF2AK3, BECN1, XBP1, UBE2E3, DNAJC10, SEC24A, DNAJC4, CUL7, MAN1A2, MBTPS2, UBXN1, CUL1, ARF4, P4HB, RNF139, GFPT1, PFDN2, TOR1A, RNF103, NPLOC4, SREBF1, ERP44, MOGS, CAPN1, PGR, ATXN3, FKBP14, FBXO2, EXTL3, UBE2D3, CALR, VCP, UAP1, SHC1, MAN1C1, USO1, NGLY1, TCP1, UBE2E1, MGAT2, UBXN6, SAR1A, PPP1R15A, ENGASE, EIF2AK2, DYNC1H1, PRKN, NSFL1C, YOD1, RAD23A, PRKCSH, SEC24D, STT3A, UBE2D2, UGGT2, CCT4, SAE1, CREB3L1, HSPA1L, ARFGAP3, TMED10, AR, INSIG1, UGGT1, HSPH1, ATF6, EDEM1, CEBPZ, DDOST, MANF, MAP1LC3B, CRYAB, TRIM13, HDGF, EDEM3, TSPYL2, GSK3A, EXTL1, COPB1, MLEC, TAPBP, LMNA, SEC24C, CRYAA, UBE2I, GBF1, TAP1, SRPRB, HSP90AA1, MAN2A2, DERL2, HLA-E, DNAJB9, MAN1B1, UFD1, SEC31A, BET1, HLA-G, BAG2, SEC23A

Column: 41598_2024_62599_MOESM3_ESM.xlsx-Data-Unnamed_6
Genes (391): CLEC16A, PRKACB, USP33, CALCOCO2, AKT3, PDPK1, SEC22B, PIK3C3, IRF8, SCFD1, HTRA2, FBXW7, TCIRG1, MTOR, PLEKHF1, UCHL1, ITGB4, CASP3, STK11, HSP90AA1, PIK3CB, HDAC6, SREBF1, ABL1, CLN3, DAPK2, ADRB2, STAM2, GABARAPL1, SPTLC2, PIK3R2, TMEM41B, PLEKHM1, TRIM17, RRAS, LARP1, TBK1, NEDD4, RAB3GAP2, HERC1, VPS4B, PTPN22, STBD1, TOLLIP, IFT88, MARK2, RAB33B, TLK2, NPC1, HGF, SNCA, USP36, ATP6V1D, MRAS, CTSB, PEG3, IRS4, TRAF6, MEFV, XPA, ATG7, EIF2S1, CLU, PPP2CB, CSNK2A2, ATP6V0A1, IFI16, PIK3R4, KLHL3, VTI1B, ATG2B, HSPB8, SH3BP4, ADRA1A, MAP3K7, CDK5, GAPDH, PIK3R3, TSG101, CAPN1, BCL2, DYNLL1, MAP2K2, EIF4G2, TMBIM6, MID2, TMEM59, EXOC1, BECN1, FIS1, ATP6V1B2, NSFL1C, TBC1D17, ATP6V0E2, MCL1, ENTPD4, EIF4G1, DRAM1, NBR1, VPS33A, TRIM8, CHAF1A, VPS16, EIF2AK3, MAPK8, PSAP, EEF1A2, ANXA7, GFAP, PRKACG, PLK3, SEC23B, LGALS8, LAMP1, MAP1LC3C, FNBP1L, EIF4E, PIM2, ATG4A, PRKACA, PIK3CD, ATP6V0B, LZTS1, VPS41, CTSA, DNM1L, ATP6V1B1, WDR41, RGS19, LAMP2, STUB1, GABARAP, RAB5A, CDKN1B, MUL1, CHMP2B, IL10, GABARAPL2, PRKAA1, BNIP3, USP13, ARSB, WAC, IGBP1, RAB8A, ERCC4, IL4, AKT1, KRAS, PIK3R1, CHMP2A, MTMR14, PTK2, YOD1, FYCO1, SIRT2, HTR2B, PRKD1, PIP4K2B, VPS13D, TAB2, MAPK1, ULK2, VPS13A, ATP6V1G1, GSK3A, HK2, OPTN, TP53, RRAGB, TSC1, ATP13A2, UVRAG, MCOLN3, CDC37, VPS33B, ITPR1, VPS4A, FOXO1, MTMR3, NRAS, MAPK10, SH3GLB1, SRPX, MTMR8, TRIM13, BCL2L1, KDM4A, ATG9A, PRKAG1, RPS6KB1, LAMP3, HRAS, USP10, FEZ2, CFLAR, ATP6V0C, SUPT5H, EIF4G3, WIPI1, SNF8, ATP6V1C1, PPP2CA, PIP4K2C, PRKAB1, FTH1, VPS11, MCOLN1, BNIP3L, PIK3C2B, SESN1, VCP, HSPA8, BAG3, FTL, MT3, RIPK2, SNX5, RPS6KB2, VPS26A, CHMP6, SREBF2, ZC3H12A, HAP1, PIKFYVE, OSBPL7, VPS13C, VPS37C, CAMKK2, ATP6V0A2, CTSK, FEZ1, CD84, IL10RA, STAM, EP300, RB1CC1, RAB1B, RRAGA, PLK2, PIK3CA, RAB1A, RAB3GAP1, ZKSCAN3, WDR45, STX12, STAT3, EXOC7, SNAP29, HGS, WDFY3, TECPR2, ATP6V0E1, TSC2, DAPK3, RALB, ATP6V1G2, STX17, CHMP4A, ATG12, VPS39, DRD3, RAF1, ZMPSTE24, CAPNS1, BCL2L11, DCN, CLTC, PRKAG2, DAP, HTT, MTM1, GOLGA2, MAPK9, RAB23, ATP6V1H, MET, TRIM5, PRKAA2, PARK7, EPM2A, HAX1, VPS28, FBXO7, VPS37B, PAFAH1B2, S100A8, ATM, HMOX1, NOD1, MAPK3, VAMP8, ILRUN, GATA4, IRS2, TBC1D5, MAP2K1, LEPR, PSEN1, NRBF2, ATG4B, TOMM7, TRIM21, RRAS2, SMURF1, FBXL2, ULK1, QSOX1, NPRL2, FZD5, ATG3, TRIM22, PRKCQ, ATP6V1A, DDIT4, GNAI3, ATG2A, XBP1, MFN1, RNF41, LEP, RPN2, ABL2, ATP6V1E1, IFNG, RASIP1, TFEB, RNF5, UBQLN2, SIRT1, RHEB, IFT20, DRD2, PINK1, IRS1, AMBRA1, CTTN, MTMR4, SQSTM1, EI24, UBXN6, ERN1, HS1BP3, MAPT, PTEN, MAP1LC3B, WIPI2, MLST8, MFN2, SPTLC1, CDK5R1, HIF1A, PRKCD, MAP1S, KIF25, WDR6, PRKAB2, TICAM1, RRAGD, PYCARD, PPARGC1A, AKT2, ATG5, TMEM208, TM9SF1, UBXN2B, DAPK1, MTMR9, INSR, SEC23A, CTSD, KDR, SNRNP70, S100A9, PIP4K2A, RAB7A, NCOA4, RRAGC, TSPO, POLDIP2, SRC, NPRL3, VPS35, KLHL22, VDAC1, BAD, ATP6V0D1, MTDH, CDKN2D, INS, PLAA

Column: 41598_2024_62599_MOESM4_ESM.xlsx-Gene_list-Unnamed_2
Genes (1341): LUC7L2, BMP2, EEF1D, CPEB1, MYOF, ADAP2, FXYD1, LSM4, TK1, CD47, SETBP1, PLA2R1, BAG5, CCR7, LCN2, PTPN13, NFATC2IP, TWSG1, ALPL, IL33, C6orf120, ABR, MYH9, PNMA1, TMEM87A, CYFIP1, DPP6, RBFOX2, ATP6V0E1, UPF3B, SERPINF1, TSC22D1, EEF1A2, TGFBR2, MCM6, FAM13B, TAL1, TTC27, EPB41L5, ARHGAP28, BTG3, BNIP2, TACC2, GCNT3, DOCK2, NPC1L1, RNF38, WT1, MAL, JCHAIN, LIMK2, TUBB2B, ADRB2, CDKN1C, SDC2, SLC2A10, SH3BP5, MTMR2, USO1, AAMDC, ZNF277, MAN1A2, RASGRP1, CAND1, MLLT3, ZNF415, TSPAN2, CASC3, LAIR1, KANK3, CKAP4, HNRNPDL, DDX60, AHNAK, SEMA3G, ZNF302, PLEKHB1, KLHL3, LPL, APOC1, CPA3, OGG1, PRMT2, FAXDC2, TCEAL9, RARRES1, RPGR, SPTB, ARHGEF12, GZMK, AGR2, PLPP3, PPIC, LEF1, CLIP3, OSBPL9, SAV1, RNF6, SASH1, ABCC4, NRIP2, MTSS1, PIGF, SERINC1, UBASH3A, ENTREP1, ZBTB10, COL14A1, PLPP1, SPTAN1, BTBD3, IL32, BCAR3, PLAG1, UTP14C, IL13RA1, PLEKHJ1, KPNA1, TGFBI, HMBOX1, AXL, SUSD6, PCM1, CASP8, GADD45A, NEBL, MPHOSPH10, PHF10, FBXL7, DNAJC24, SORT1, VCAN, LBR, DHRS9, NPHS2, AP1M2, RTL8C, ZDHHC6, BLNK, STX2, HRG, CEP63, ALDH1A2, HMOX1, GTF2B, HOXD1, HS3ST1, PNMA2, TSPAN1, CD46, SPEN, TOP6BL, GPR143, DDX50, HEXIM1, FZD2, APLP1, CDC42EP2, TMEM97, MDFIC, ZBTB16, TMEM47, CLCC1, MRPS28, SFRP1, CDH6, TBXA2R, HGSNAT, NPR1, GHR, CAPN2, DYRK2, EPS15, ACYP2, PALS1, DNAJC2, MEMO1, CRIM1, BMPR1A, EHD2, RAC2, RHOBTB2, RNASEH1, TTC39A, UBAP2, PTPRN2, PODXL, IGFBP6, UBR4, ACSL3, RHOBTB3, PREPL, BTN2A1, NCF4, PLAT, QTRT2, PDLIM2, NOL3, DNAJB4, HABP2, FARP2, HIVEP2, SYK, GALE, SGPL1, RNF220, FGFR2, TERF1, CA10, GALNT3, ITGBL1, SYNE3, RNASE6, RUNX3, KLHDC10, CSRP1, PAPOLA, GPR18, TUBA4A, CHD7, RAB3GAP2, PPP1R3D, RFC1, HEBP1, CAV2, GYG2, CBLB, PCSK6, GPATCH8, MTIF2, TNC, SOX9, HPGD, F12, RIMS3, ARHGAP29, KBTBD11, PTPRCAP, ERG, HLA-DQB1, STXBP1, LUM, CD59, CPD, ITPR2, SLK, DCBLD2, RECK, HOMER1, ROCK1, KIAA0232, CHD3, SOWAHC, AMOT, CD44, C1QB, HNRNPA0, ZMYM4, SLBP, DSTN, TMPRSS2, TAF7, SNX19, PLAAT4, SIRPA, ST14, CD2, TYROBP, RAMP3, C2CD3, GALNT2, HSBP1, ENTPD4, PSMD11, ACTN4, CEP112, MAP1B, HSPA2, RBM8A, VAMP3, SPOCK2, SCAPER, C1orf21, TYRP1, TMEFF1, FCER1G, FEZ1, OSBPL3, PHLPP1, SRSF9, HGF, SHROOM2, COL5A2, OPN3, SERPINH1, FMOD, TDRD7, ZNF7, N4BP2L1, PPFIA4, CDH10, LTB, KDELR3, FOXC1, COL4A6, PRX, PLEK, SULF1, MS4A6A, PRKD1, CDC14A, GRSF1, URI1, TPD52L1, SLC5A2, UBL3, PCOLCE2, NXF3, TRIM13, SERPINB1, RYR3, EFEMP1, SAXO6, PRMT2IP, SYNE1, WFS1, PSMC2, TMX4, HMCES, FN1, PDE4DIP, SCD, NES, ADAM8, UGGT2, RPS10, PALLD, DPYD, CTNNBIP1, FAM168A, SPP1, FCMR, SPSB1, TIMP3, TASP1, CAPN1, COPS4, UBAP1, PDE6D, LY86, DST, TRIB2, TMEM267, VGLL4, KRT7, LARP7, HOMER3, CCDC93, KCTD9, CKS2, CLEC10A, C3AR1, SSB, ZNF423, DOCK10, PPP1R14B, ZNF180, TSPAN6, ITIH5, LRCH3, GTPBP1, FKBP11, PGRMC2, ERBB2, WWOX, DIS3, EMCN, HMBS, DUT, FRAT1, GNA15, RHOQ, BGN, TCEAL2, CST6, GPRC5A, VAMP1, IL11RA, PTGER4, OBI1, HMGXB4, ABI1, MYL9, RAB31, RIPOR1, DNAJC6, AP4S1, KLC1, FSTL1, AMDHD2, IGFLR1, KDR, STN1, FCER1A, EVI2B, N4BP1, ARHGAP19, N4BP2L2, GPR171, EMP2, TUG1, STON1, BRD3OS, DAPK1, FBXO9, PAQR3, ZNHIT6, HTRA1, AKR1C1, ASNS, SLC6A8, CYTH4, SULT1A2, TMEM243, CSGALNACT2, PHYHIP, PGCKA1, WFDC2, ERP44, SLC44A4, ICAM3, HIPK2, WDTC1, TLR7, RABL3, CD300A, PAWR, PEX12, NFE2L2, CD1C, SRI, LONP2, KANK1, METAP1, LGALS8, RAB5IF, SLA, CASP1, GTF2A2, COL6A3, CSNK2A2, MYOZ1, ITGB3, FNBP1L, ZNF177, TECPR2, TEX261, RBM10, ZNF274, MYLK3, PUS1, DDN, CAPG, CAND2, CDH3, NNMT, NMU, XPA, GABRP, MYLK, CSRNP2, CDCP1, HLA-DQB2, MXRA8, ZC3H14, SH3BP4, FRG1, STAB1, SHMT2, LCK, RCAN1, NADK, G0S2, HOXA1, CEP68, NOL7, MME, ZC2HC1A, AKT3, WBP1L, PIN4, KIN, FYN, UCP2, EFHD1, LAMC2, CD200, NXN, CD53, SLC31A2, CLU, TMPRSS4, TNNT2, QKI, MSR1, ENSA, DPP8, CD2AP, SPON1, KYAT1, MYO5C, TSPYL4, SLC6A2, GLUL, RPS2, LYZ, NAP1L2, KIAA0040, FOLR2, NQO1, TNNI3K, ZNF580, SCHIP1, GPR65, ZMYND11, LDLRAP1, BMP7, TOX, PID1, NELL2, HECA, RRP15, CTDSPL, CDC20, S100A14, PKP4, CAST, PTK2, TENT4A, DACH1, CYP24A1, KIF5B, SEL1L, PARVA, DENND2D, FAM110B, PCMTD2, LARGE1, STX7, CLIP1, REV1, AAMP, MAP4, CXADR, PIK3R4, CLEC16A, RRM2, SNCA, GPNMB, PLCG2, TOR1B, CD36, RBPJ, IMPACT, PTEN, MS4A4A, FTO, CEBPA, MYO1E, IGFBP1, ITGA8, PDIA4, PHIP, ZNF329, ANKS1A, WBP11, SPTSSA, KCTD2, FRY, JADE1, C8orf33, WWP1, TUSC3, TMEM158, ZFPM2, ZNF124, ZNF638, SIRT1, MANSC1, SFN, LPIN1, HS3ST3A1, TRPC6, CTSV, CDC42EP3, PCOLCE, HNRNPH3, NOTCH2, ALS2CL, UBE3A, CCDC91, PSPC1, MBD1, PDLIM5, VCL, RPL4, RGS14, B3GALT2, DDHD2, RXYLT1, PLLP, GPRC5C, CORO1A, PAFAH1B1, FBXO3, PLAGL2, GAB2, TGFB1I1, ITGAV, VIM, TBC1D4, SEMA3B, BCAM, BTBD1, EHD4, RCN2, PEX19, RETREG1, OGDH, USP16, ANKRD28, HDGFL3, PHACTR2, ADGRG2, PTGDS, OLFM4, EHD3, POLI, GGA2, ABCA8, CEL, AMIGO2, PTPRD, FAM20B, VTCN1, UNC50, TDO2, CALR, P2RY14, IQGAP1, SLCO2B1, BCL2L2, PIGK, PLS3, CAMSAP2, TNNI1, RAC1, NME7, NPAS3, CHN1, JARID2, CNOT2, GLIPR1, KLK7, MFSD6, BAIAP2, TES, TBX2, NLRP1, USPL1, USP13, MYLIP, DSTYK, SFRP4, MOB4, CTSG, CREB3L2, YBX1, PPIF, EPCIP, DESI1, DACT1, TRAM2, SBSPON, F2R, FAS, SERINC3, TCF21, CETN3, SASH3, ZNF451, FYB1, IRAK3, MMP28, PURA, NMRK1, CTSO, AVPI1, USP46, CRHBP, AASS, TNPO3, TRIM38, RNF103, FOLH1, SLC26A4, ING2, GMDS, ASCC1, TSPAN5, GLG1, TPD52, NTNG1, UPP1, MAPK13, ZMIZ1, IL33R, TMEM45A, SYBU, TNS3, HSPA12A, MREG, GRK5, PFN1, SLC14A1, FHL1, CETP, TFCP2, NECTIN2, DUSP14, PIK3CD, GNL2, SUCO, MMP11, PCDH9, KCNJ8, TUBB6, SEMA5A, TLE4, WASF3, MTHFD2L, LRP4, TOR1AIP1, ZKSCAN1, ITGB5, IL7R, PSMC6, TMEM80, PLA2G4A, IDS, IL10RA, TMED10, ZNF112, LDAH, PBX3, TYMS, PTGES, TPM2, THOC2, ACP2, CD48, DNM2, LHFPL6, LDB2, ECPAS, TSC22D3, FAM131A, VPS13B, CORO1C, CCN6, RHOH, NDNF, NAP1L3, KCTD14, ELP1, FMO3, GNPTAB, RRAS, MAGI2, SAP18, RPS6KA1, PIK3IP1, ITGB7, SOD2, IGFBP3, ELF3, EIF4B, PJA1, TAOK3, RAB2A, MYRIP, TGFBR3, OLFML3, MPDZ, PDGFRB, IPCEF1, PLPP2, IARS1, ARL4C, PDE4B, PAPSS1, ITGB2, ETV5, TNNC1, EFHC1, CLCN3, RASSF4, CHI3L1, SPOCK1, NACC2, C3, ASB1, CDKN1B, TUBB2A, LRRC37A2, PGAP4, MICAL1, SLC16A1, CORO2B, INF2, DIDO1, MTERF3, SFPQ, PSD3, B4GALT1, TNIK, VAT1, NELFE, VEGFA, SGMS1, ATP8A2, TNS2, C1orf216, DLG5, KCNH2, IL13RA2, ADORA1, ITGB8, TM2D1, WWTR1, LPAR1, ATXN2, LOX, NISCH, TM4SF1, POGLUT1, CERS6, ARIH1, MRPL12, CD24, HPS5, HOXA9, RIOX2, ETS2, EIF2S2, MUC1, PCYOX1L, TNFAIP8, REEP5, IFRD1, NUP210, ADD3, ARMCX1, SYNCRIP, PHACTR4, DPYSL3, VAMP4, CD55, CLIC5, NFATC1, DYNC1I1, SOBP, TCN2, BZW2, PSMD1, PDLIM4, TFE3, ELOVL4, SERPINE2, SLC1A3, LMF1, TVP23B, EIF5B, MTHFD2, SLC35D2, CD8A, CACNA1D, FOXD1, AIF1, PRSS8, RAB15, CLDN7, HLA-DMB, GJA1, ALOX5AP, EML1, FYCO1, MEGF9, GNE, MYO9A, MBD2, NLK, ROBO1, HOXD9, PTPRO, ERBB4, GGT5, ELF4, CENPU, BTN2A2, XYLT1, IL1RAP, ARHGEF10, DNAJB9, IGF1, ITGAM, COL4A3, DYNC1LI1, TIMP2, GOLGB1, FNBP1, ZNF23, SLC35F2, FBXO21, TP53BP2, CD27, EIF3M, NBEA, RPL37A, GZMA, SLC19A1, NLGN4X, CYBB, STAP1, MIS12, GPX1, PABPN1, ID4, PSME2, MAN2A2, ENOPH1, EXOC1, GNAS, ANAPC10, PLCE1, HNF1B, PNPLA3, C2orf68, FGF1, CSPP1, NFE2L3, APBB2, NR2F1, CD209, UBE2Q1, PTPRA, ATP10A, CD52, SVEP1, VPS13D, CD28, PNMA8A, SOCS2, ZDHHC24, SOX4, RAD23B, SPARC, NPTN, KCND3, PEA15, H2AZ2, PDE4A, GSTA4, IFT74, ITGA3, CRELD1, MBNL2, METTL5, PIGB, CDS2, TSLIG3A, ZNF804A, TRAK2, MED4, TNPO1, NPHS1, WIPF1, ARHGEF3, LEPR, NFASC, RAB28, COL4A5, ANKRD12, MOXD1, TSPYL5, GLT8D1, COMT, CACNB2, PMEPA1, SH2D1A, RABGAP1L, LIMS2, TGFA, ATP2C1, JAKMIP2, NRCAM, RO60, TCAF1, MTDH, TCF7L1, COL1A1, ZEB1, RBMS1, VILL, DUSP8, ADM, PPIG, IRF8, RHBG, CD163, PARD3, C14orf132, SRF, MRS2, WHR1, MAPRE2, PAM, GALC, FANCL, TMOD1, OPTN, UBE2I, SLC17A2, CCPG1, PALMD, SRGAP2, CLASP2, ST3GAL5, LSM2, PRKAR2B, U2SURP, TOPBP1, LCP1, EXT2, NEK7, SYNGR3, NFE2L1, CTNNAL1, LGALS2, KPNA6, PAMR1, THSD7A, UBXN4, FLRT3, MYO1B, CRKL, PLTP, KBTBD2, FRMD1, NUP37, CITED2, IVNS1ABP, ANKMY2, TBPL1, RASGRP3, PPP2R2B, FIG4, GET1, TMEM63A, CGRRF1, APC, SLC9D1, MAP4K5, SYNPO, H2BC12, TPR, CHCHD7, GMIP, SYNJ2, GULP1, LTF, SGK1, INPP5D, FAM114A1, SCAMP1, HTATSF1, MAFB, ST3GAL6, PAK2, CELF2, SH3GLB1, FCGR2B, SMARCC2, ACTB, GGPS1, BACE1, NCOA1, DNTTIP2, GTF3C1, SNRNP27, P3H2, DMD, ACAP1, RAI14, RSL1D1, RPS6, NUTF2, SKP1, TSG101, PKNOX1, H2AJ, KLF7, APRT, SMPD2, ABHD11, MED21, SMAD6, RPL10, ACYP1, MYO1C, ZNF140, SEC24B, INTS12, ATP9A, PRSS16, TIPARP, CREM, CAPRIN1, PLCL1, ARHGAP15, JHY, ARF5, HNRNPD, ALDH1B1, EPB41L4B, ICE2, EIF4E, SENP6, CDYL, PROCR, B3GALNT1, LUZP1, TRAF3IP3, PSIP1, SEC14L1, ZNF211, TIAM1, CYP3A5, PER1, VWF, NELL1, JOSD1, RAPGEF3, KANK2, SSR2, VDR, SGCE, MYOZ2, CDC42EP4, GRIK2, RGS10, TPPP3, VEZF1, CCN2, MXRA7, CR1, PUM2, MAP4K1, MELK, KIF1B, HBEGF, TERF2IP, CTNND1, ULK2, FERMT2, CBX7, CLDN5, LSM12, PTPN21, F5, IQGAP2, PON2, STEAP3, MMP7, ERGIC2, C2, TLR1, LAPTM5, DIPK1A, OPCML, CLEC4A, ADAMTSL3, PDPN, TESC, CSF1R, RGS2, PNO1, SMAD2, CKLF, EFNB2, SLC48A1, SNX1, CYP3A7, CXCR3, ACKR1, SQOR, CD3D, CCSER2, RAPGEF4, IL10RB, DCAF8, FBXW7, KLK6, APOD, AGGF1, ERC2, PPL, GPRASP1, CTBP2, GOLIM4, MARCKS, TNFSF10, CD160, DIAPH2, ENPEP, PTPRB, FBLN1, CRYZL1, BRIX1, THOC6, PITPNM1, ADH1B, STK10, GMFB, ALG13, GAS1, ZNF91, BSPRY, MXD4, VEGFB, WWC3, ZMYND8, OLFML2A, TRIM68, APOLD1, BEX4, TUBGCP4, BTK, EHBP1, GADD45B, ANXA2, TBL1X, DCN, JPT1, MRPS34, ETNPPL, SSBP2, PNN, ERCC5, LAMB2, NEDD9, PSMD12, LRRC2, TCTN3, NR3C2, CUX1, GPR37, SULT1A1, CCL5, NPR3, KAT2B, SST, CDC40, FKBP9, ADH1C, TKT, LANCL1, HIRIP3, ZNF268, TYRO3, BAMBI, CXCL6, CIB2, EXPH5, ZNF185, CACFD1, USP2, DHCR24, RASL11B, VSIG4, TJP1, EPHA4, PTCH1, ZNF232, ALDH1A3, SGCB, MICAL2, BST1, DHRS3, FAM174B, APPBP2, DNAJB1, COLGALT2, LBH, F3, COL16A1, HLA-DPA1, NDN, RDX, DAG1, FGF9, BLZF1, TYMP, CD1D, NEK9, C1QA, SERPINA3, TRIM16, C7, MRPS14, COL1A2, MAGEL2, MRPL11, IFIT1, M6PR, IK, SLC4A4, CCL19, APOL1, SUB1, SCARB2, PYCARD, SMIM7, CLDN4, TACSTD2, ACTN1, ADRA2A, DYNLT3, ZNF16, THBS2, DLC1
